Gene lists read by software from the paper's tables and supplementary files (Rummagene). Names were converted to human gene symbols, whatever the organism studied; row order is not kept.

Genes (2031): AAK1 ABHD17A ABHD3 ABL2 ABLIM1 ABTB1 ACADVL ACAP1 ACER3 ACOD1 ACSL1 ACSL4 ACTB ACTR2 ACVR2A ADA2 ADAM15 ADAM17 ADAM9 ADAP1 ADAP2 ADAR ADCY7 ADGRE2 ADGRG1 ADISSP ADORA2A ADPGK ADRB2 AFTPH AGAP3 AGFG1 AGO4 AGPAT2 AGPAT3 AGTPBP1 AGTRAP AHCYL1 AHNAK AHR AIF1 AK2 AKAP13 AKIRIN2 AKNA AKR1A1 ALCAM ALDH1A1 ALDH2 ALDH3B1 ALOX5 ALPK1 AMD1 ANAPC16 ANKLE2 ANKRD12 ANKRD28 ANKRD44 ANKRD49 ANO5 ANO6 ANPEP ANXA1 ANXA2 ANXA2R ANXA5 ANXA7 AOAH AP1B1 AP1S2 AP2M1 AP2S1 AP3M2 AP5B1 APAF1 APLP2 APMAP APOBEC3A APOBEC3G APOLD1 APP AQP3 AQP9 ARAP2 ARB2A AREG ARF1 ARF3 ARF6 ARGLU1 ARHGAP15 ARHGAP25 ARHGDIA ARHGDIB ARHGEF1 ARHGEF11 ARHGEF2 ARID1A ARID3A ARID5B ARL4A ARL4C ARL5B ARL8A ARL8B ARPC1B ARPC3 ARPC4 ARPC5 ARPC5L ARRB1 ARRB2 ARRDC2 ARSD ASAP1 ASGR1 ASGR2 ATF3 ATF4 ATF5 ATF7IP2 ATG2A ATG7 ATM ATOSA ATOX1 ATP11A ATP13A3 ATP1A1 ATP2B1 ATP5F1E ATP5ME ATP5MF ATP5MJ ATP5PB ATP6AP1 ATP6AP2 ATP6V0A1 ATP6V0B ATP6V0C ATP6V0D1 ATP6V0E2 ATP6V1A ATP6V1B2 ATP6V1F ATP8A1 ATXN7 AZI2 AZIN1 B2M B3GNT5 B4GALT1 BACH1 BAZ1A BCAS2 BCAS4 BCKDHA BCKDK BCL11B BCL2 BCL2A1 BCL3 BCL9L BEX2 BEX4 BHLHE40 BICD2 BID BIN1 BIRC2 BIRC3 BLOC1S1 BLOC1S4 BLOC1S6 BLTP1 BLVRA BLVRB BMP2K BNIP2 BNIP3L BOD1L1 BOLA3 BORCS5 BRD4 BRI3 BST1 BST2 BTBD19 BTF3 BTG1 BTG3 BTK BTN3A1 BTN3A2 BUB3 BUD31 C12orf57 C12orf75 C16orf54 C19orf38 C19orf53 C1QBP C1orf162 C1orf21 C1orf56 C3AR1 C9orf72 C9orf78 CA5B CACYBP CALHM6 CALM1 CALM2 CAMK4 CAMKK2 CANX CAP1 CAPG CAPN2 CAPNS1 CAPRIN1 CAPZA2 CARD16 CARD19 CARS2 CASP1 CASP4 CASP8 CAST CAT CATSPER1 CBR1 CCDC107 CCDC149 CCDC167 CCDC66 CCDC69 CCDC85B CCDC88A CCDC88C CCL2 CCL20 CCL3 CCL3L1 CCL4 CCL4L2 CCND2 CCND3 CCNH CCNI CCNY CCR1 CCR2 CCR7 CCRL2 CCSER2 CCT3 CCT4 CD14 CD163 CD1D CD2 CD226 CD247 CD27 CD28 CD300A CD300E CD300LB CD300LF CD302 CD320 CD33 CD36 CD3D CD3E CD3G CD44 CD47 CD48 CD5 CD52 CD58 CD6 CD63 CD68 CD69 CD7 CD74 CD79B CD81 CD83 CD86 CD8A CD8B CD93 CD96 CD99 CDA CDC14A CDC25B CDC26 CDC42 CDC42EP2 CDC42EP3 CDC42SE2 CDC50A CDKN1A CDKN1B CDKN1C CDKN2D CDV3 CEBPA CEBPB CEBPD CEBPZ CELF1 CELF2 CEMIP2 CENPC CEP170 CEP350 CEP63 CEP78 CERS6 CERT1 CES1 CFAP36 CFAP97 CFD CFLAR CFP CHD2 CHD7 CHMP1B CHMP4B CHORDC1 CHP1 CHST12 CIAO2A CIB1 CIITA CIMAP1B CIRBP CIRSR CITED2 CKAP4 CKS2 CLCN7 CLDND1 CLEC12A CLEC2B CLEC2D CLEC4A CLEC4D CLEC4E CLEC5A CLEC7A CLIC1 CLIC4 CLIP1 CLMN CLN8 CLTA CLTC CMIP CMTM3 CMTM6 CMTM7 CNOT6L CNPY3 CNTLN COLGALT1 COMMD6 COMMD9 COMT CORO1C COTL1 COX20 COX6C COX7A2 COX7C COX8A COXFA4 COXFA4L3 CPD CPM CPNE8 CPPED1 CPQ CPT1A CPVL CR1 CRBN CREB5 CREBRF CREBZF CREG1 CREM CRISPLD2 CRTAP CRYBG3 CSDE1 CSF1R CSF2RA CSF2RB CSF3R CSGALNACT2 CSKMT CSNK1A1 CSNK2B CSRNP1 CST3 CST7 CSTA CSTB CTBP2 CTDNEP1 CTNNA1 CTNNB1 CTNND1 CTSA CTSB CTSD CTSH CTSS CTSW CTSZ CUL1 CUTA CUX1 CWF19L2 CXCL2 CXCL3 CXCL8 CXCR2 CXCR4 CYB561A3 CYB5D1 CYB5R3 CYBA CYBB CYFIP1 CYFIP2 CYP1B1 CYP27A1 CYRIA CYRIB CYTH4 CYTIP DAD1 DAP DAPK1 DAZAP2 DBF4 DBI DBNL DCUN1D3 DCXR DDIT3 DDX18 DDX21 DDX24 DDX6 DDX60 DDX60L DEK DENND10 DENND1A DENND2D DENND3 DENND4A DENND5A DGKA DGLUCY DHRS4L2 DIAPH1 DIAPH2 DICER1 DIPK2A DMXL2 DNAAF1 DNAJB1 DNAJB9 DNAJC19 DNAJC4 DOCK2 DOCK5 DOK3 DOT1L DPYD DPYSL2 DRAM1 DRAP1 DSE DSTN DUSP1 DUSP10 DUSP2 DUSP22 DUSP3 DUSP6 DUSP7 DYNC1H1 DYNC1I2 DYNC1LI2 DYRK2 DYSF E2F3 EAF1 EBP ECPAS EDEM1 EEF1A1 EEF1B2 EEF1D EEF1G EEF2 EEIG1 EEIG2 EFHD2 EGR1 EGR3 EHBP1L1 EHD1 EHD4 EIF1B EIF2AK2 EIF3A EIF4A1 EIF4A2 EIF4B EIF4E EIF4E2 EIF4EBP1 EIF4EBP2 EIF4G1 EIF4G2 EIF4H ELK3 ELOB EMILIN2 EML4 EMP1 EMP3 ENO1 EPB41 EPB41L3 EPC1 EPM2AIP1 EPN1 EREG ERGIC2 ERGIC3 ERICH1 ERVK3-1 ESCO1 ETF1 ETS1 ETS2 ETV6 EVI2A EVI2B EVI5 EVL EWSR1 F3 F5 FAM120A FAM162A FAM177A1 FAM53C FAM8A1 FAR1 FAU FBP1 FBXL5 FBXO32 FCER1G FCGR1A FCGR3A FCGR3B FCGRT FCMR FCN1 FCN2 FERMT3 FES FEZ2 FFAR2 FGD2 FGD4 FGD6 FGFBP2 FGL2 FGR FHIP1B FHOD1 FKBP11 FKBP15 FKBP1A FKBP5 FLII FLNA FLOT2 FLT3LG FNDC3B FNIP2 FOLR3 FOS FOSB FOSL1 FOXO3 FRAT2 FRMD4B FTH1 FTL FUCA2 FUS FXYD6 G3BP2 G6PD GAA GABARAP GADD45B GALK1 GALNT1 GALNT6 GAPDH GAPT GARRE1 GAS7 GASK1B GATA3 GATAD1 GBP2 GBP3 GBP5 GCC2 GCH1 GDI2 GGA3 GIMAP5 GIMAP7 GIMAP8 GLB1 GLCCI1 GLIPR1 GLIPR2 GLMP GLRX GLUD1 GLUL GLYR1 GM2A GNA15 GNAQ GNB1 GNB2 GNB4 GNB5 GNG2 GNLY GNS GOLGA7 GOLGA8A GOLGA8B GOLGB1 GOLPH3 GPAT4 GPBAR1 GPBP1 GPCPD1 GPR174 GPR18 GPR183 GPR35 GPR65 GPR84 GPX4 GRAMD1A GRAMD4 GRAP2 GRB2 GRINA GRK2 GRK3 GRN GSAP GSR GSTK1 GSTO1 GSTP1 GTF2B GTF2I GTF3A GUK1 GYPC GZMA GZMB GZMH GZMM H1-0 H1-10 H1-2 H1-3 H1-4 H2AC6 H2AJ H2AZ1 H3-3B H4C3 HACD4 HADHA HADHB HAUS3 HAVCR2 HAX1 HCAR3 HCFC1 HCK HCST HDAC9 HDGF HDLBP HEBP1 HEBP2 HELZ HELZ2 HERPUD1 HES1 HEXB HEXIM1 HIF1A HINT1 HIPK1 HIPK3 HIVEP1 HK1 HK2 HK3 HLA-B HLA-C HLA-DMA HLA-DMB HLA-DQB1 HLA-DRA HLA-DRB1 HLA-DRB5 HLA-E HM13 HMGA1 HMGCS1 HMGN1 HMOX2 HNMT HNRNPA1 HNRNPA2B1 HNRNPC HNRNPD HNRNPH2 HNRNPK HNRNPU HOMER3 HOOK3 HOPX HPSE HSBP1 HSD17B4 HSH2D HSP90AA1 HSP90AB1 HSP90B1 HSPA1A HSPA5 HSPA6 HSPA8 HSPB1 HSPD1 HSPE1 HSPH1 HYCC2 ICAM1 ICAM3 ICOS ID2 ID3 IDH3G IER2 IER3 IER5 IFI16 IFI27L2 IFI30 IFI6 IFIT2 IFIT5 IFITM1 IFITM2 IFITM3 IFNGR1 IFNGR2 IFRD1 IGF2R IGSF6 IKZF1 IKZF3 IL10RA IL10RB IL13RA1 IL15 IL16 IL17RA IL18 IL1A IL1B IL1RAP IL1RN IL2RB IL2RG IL32 IL6 IL6R IL7R IMP3 IMPA2 IMPDH1 INPP4B INPPL1 INSIG1 INSR IPMK IPO7 IQGAP1 IQGAP2 IRAG2 IRAK1 IRAK2 IRAK3 IRF2 IRF2BP2 IRF5 IRF7 IRF8 IRF9 IRGQ IRS2 ISCA1 ISCU ISG20 ITGA5 ITGA6 ITGAM ITGAV ITGAX ITGB2 ITGB7 ITK ITM2A ITPRID2 ITPRIP ITPRIPL2 IVNS1ABP JAK1 JAK2 JAML JARID2 JAZF1 JDP2 JOSD1 JOSD2 JPT1 JUN JUNB JUND JUP KAT6A KATNBL1 KCNE3 KCNJ2 KCNK6 KCNQ1 KCTD12 KCTD20 KDELR1 KDM6B KDM7A KIAA0513 KIAA0930 KIF13A KIF2A KLF10 KLF12 KLF2 KLF3 KLF4 KLF6 KLHL21 KLHL8 KLRB1 KLRD1 KLRG1 KLRK1 KMO KMT2A KPNA4 KRR1 KRT10 KRTCAP2 KYNU LACC1 LACTB LAIR1 LAMP1 LAMP2 LAMTOR1 LAMTOR2 LAMTOR4 LAP3 LAPTM4A LAPTM5 LAT LAT2 LATS2 LBH LCK LCP1 LCP2 LDHA LDHB LDLR LEF1 LEPROT LEPROTL1 LFNG LGALS1 LGALS2 LGALS3 LGALS8 LGALS9 LHFPL2 LILRA1 LILRA2 LILRA5 LILRA6 LILRB1 LILRB2 LILRB4 LIMD2 LIME1 LIMK2 LIMS1 LINS1 LITAF LMAN1 LMNA LMO2 LONRF1 LPAR2 LPIN2 LPXN LRMDA LRP1 LRRC58 LRRC8D LRRFIP1 LRRFIP2 LRRK2 LSM5 LSM8 LTA4H LTB LTB4R LTBR LY6E LY86 LY9 LYPLA1 LYZ M6PR MACF1 MACROH2A1 MAF MAFB MAFF MAFG MAGED2 MAL MAML3 MAN2B1 MAN2C1 MANBA MANF MAP2K1 MAP2K3 MAP3K1 MAP3K2 MAP3K3 MAP3K8 MAPK1IP1L MAPK3 MAPK6 MARCKS MARCO MATK MBD2 MBNL1 MBP MCEMP1 MCL1 MCMBP MCTP1 MCTP2 MED10 MED13 MEF2A MEF2C MEGF9 METTL9 MFSD1 MFSD2A MGAT1 MGAT4A MGST2 MICAL2 MICU1 MID1IP1 MIF MKNK2 MLXIP MNDA MOB1A MOB1B MPC2 MPEG1 MPHOSPH8 MPP1 MPP7 MPST MS4A6A MS4A7 MSC MSN MSRB2 MT-ATP6 MT-ATP8 MT-CYB MT-ND1 MT-ND3 MT-ND4 MT-ND4L MT-ND6 MTDH MTERF4 MTF1 MTFP1 MTHFD2 MTMR11 MTMR14 MTMR6 MTRFR MTSS1 MX1 MX2 MXD1 MYADM MYBL1 MYCBP2 MYD88 MYH9 MYL12A MYL12B MYO1G MYO5A MYOF MZT2A MZT2B N4BP2L2 NAB1 NABP1 NACA NACC2 NAE1 NAGA NAGK NAIP NAMPT NAP1L4 NAPRT NARS1 NASP NBDY NBPF14 NBPF19 NBPF9 NCEH1 NCF1 NCF2 NCK2 NCKAP1L NCOA4 NCOR2 NCR3 NCR3LG1 NDEL1 NDFIP1 NDRG1 NDUFA12 NDUFA5 NDUFB1 NDUFS5 NECAP1 NFAM1 NFE2L2 NFIC NFIL3 NFKB1 NFKB2 NFKBIA NFKBID NFKBIE NFKBIZ NGLY1 NGRN NIBAN1 NIBAN2 NICOL1 NIN NINJ1 NIPSNAP2 NKG7 NKIRAS2 NKTR NLRC5 NLRP3 NLRP4 NMRK1 NMT2 NOAZFP NOCT NOD2 NOP10 NOP53 NOP56 NOSIP NOTCH2 NOTCH2NLA NOTCH2NLC NPC2 NPM1 NPTN NQO2 NR4A1 NR4A3 NRBF2 NRDC NRG1 NRGN NRIP1 NSD3 NSMCE3 NTNG2 NUB1 NUCB2 NUCLEOLIN NUDT16 NUP214 NUP58 NUP62 NXF1 NXT1 OAF OAZ1 OAZ2 OCIAD2 ODC1 ODF2L OFD1 OGA OGFR OGFRL1 OLR1 OPTN ORAI1 ORMDL1 OS9 OSBPL11 OSBPL8 OSCAR OSM OST4 OTUD1 OTULIN OTULINL OXA1L OXNAD1 P2RX4 P2RX7 P2RY10 P4HB PABPC1 PABPC4 PAG1 PAK1 PANK3 PARP1 PARP15 PARP8 PARVG PASK PATL2 PAXX PBRM1 PBXIP1 PCBP1 PCBP2 PCED1B PCGF5 PCNX1 PCSK7 PDCD4 PDCD6IP PDE3B PDE4B PDE4D PDE4DIP PDE7A PDLIM5 PDXK PEA15 PEBP1 PECAM1 PELI2 PEPD PFDN5 PFKFB3 PGAM1 PGD PGGHG PGK1 PGLS PHACTR1 PHACTR2 PHF1 PHLDA1 PHLDA2 PICALM PID1 PIK3AP1 PIK3IP1 PIK3R1 PILRA PIM1 PIM2 PIM3 PIP4K2A PITPNC1 PKM PKN2 PLAAT4 PLAGL2 PLAUR PLBD1 PLCB1 PLCB2 PLD3 PLEC PLEK PLEKHA1 PLEKHB2 PLEKHF2 PLEKHM2 PLEKHO1 PLEKHO2 PLIN2 PLIN3 PLK3 PLP2 PLXDC2 PLXNB2 PLXND1 PMAIP1 PNISR PNN PNP PNPLA2 PNPLA8 PNRC1 PNRC2 POLE4 POLK POLR1H POLR2K POLR2L POLR3GL POU2F2 PPDPF PPFIA1 PPIA PPIB PPIF PPM1F PPM1K PPP1R10 PPP1R15A PPP1R15B PPP1R18 PPP1R2 PPP1R9B PPP2CA PPP2R1A PPP2R5C PPP3CC PPP3R1 PPP4R1 PPT1 PPTC7 PRAM1 PRDX1 PRDX2 PRDX3 PREX1 PRF1 PRKACA PRKACB PRKAG2 PRKAR1A PRKCA PRKCD PRKCH PRKCQ PRKCSH PRKD2 PRMT2 PRMT2IP PRMT9 PRNP PROK2 PRP4K PRR5 PSAP PSIP1 PSMA4 PSMA6 PSMB3 PSMB4 PSMB9 PSTPIP1 PTAFR PTBP3 PTGER2 PTGER4 PTGES3 PTGIR PTGS2 PTMA PTP4A3 PTPN12 PTPN18 PTPN22 PTPN4 PTPN7 PTPRE PTTG1IP PTX3 PUM1 PURB PYCARD PYHIN1 QKI QPCT QSER1 QSOX1 RAB10 RAB11FIP1 RAB12 RAB1A RAB21 RAB27A RAB29 RAB31 RAB34 RAB3D RAB5C RAB5IF RAB7A RAC1 RAC2 RACK1 RAD23B RALGDS RALGPS2 RAN RAP2B RAP2C RAPGEF2 RAPGEF6 RARA RASA2 RASA3 RASAL3 RASGEF1B RASGRP1 RASGRP2 RASSF2 RASSF4 RBBP7 RBM25 RBM38 RBM47 RBMS1 RBP7 RBPJ RCAN3 RCBTB2 RCN2 RCOR1 RCSD1 RDX RELA RELB RESF1 RETN REXO2 RGCC RGL4 RGS1 RGS2 RHOA RHOC RHOF RHOG RHOH RHOQ RHOU RIC3 RICTOR RIGI RILPL2 RIN2 RIN3 RIPK2 RIPOR1 RIPOR2 RNASE1 RNASE2 RNASE6 RNASEK RNF130 RNF144B RNF149 RNF181 RNF19B RNF24 RNH1 RNMT RNPEP ROCK1 ROGDI RORA RP2 RPA2 RPA3 RPL10 RPL10A RPL11 RPL12 RPL13 RPL13A RPL14 RPL15 RPL17 RPL18 RPL18A RPL19 RPL21 RPL22 RPL22L1 RPL23 RPL23A RPL24 RPL26 RPL27A RPL28 RPL29 RPL3 RPL30 RPL32 RPL34 RPL35 RPL35A RPL36 RPL36A RPL36AL RPL37 RPL38 RPL39 RPL41 RPL5 RPL6 RPL7 RPL7A RPL8 RPL9 RPLP0 RPLP2 RPN1 RPS10 RPS11 RPS12 RPS13 RPS14 RPS15 RPS15A RPS16 RPS17 RPS18 RPS19 RPS2 RPS21 RPS23 RPS25 RPS26 RPS27 RPS27A RPS28 RPS29 RPS3 RPS3A RPS4X RPS5 RPS6 RPS6KA3 RPS6KA4 RPS7 RPS8 RPSA RRAD RREB1 RRP12 RSAD2 RSBN1 RSBN1L RSRP1 RTN3 RTN4 RUFY3 RUNX1 RUNX3 RWDD1 RXRA S100A10 S100A11 S100A12 S100A13 S100A4 S100A6 S100A8 S100A9 S100P S1PR1 S1PR3 S1PR4 SAMD3 SAMD4A SAMD9 SAMD9L SAMHD1 SAP18 SAP30 SARAF SAT1 SAT2 SAV1 SBDS SC5D SCAND1 SCARB2 SCIMP SCML4 SCO2 SCP2 SCPEP1 SDC4 SDCBP SDCCAG8 SEC11A SEC11C SEC22B SEC24A SEC31A SECTM1 SELENOK SELENOM SELENON SELENOW SEMA4A SEMA6B SEPTIN1 SEPTIN2 SEPTIN6 SEPTIN7 SERF2 SERP1 SERPINA1 SERPINB1 SERPINB2 SERPINB6 SERPINB8 SERPINB9 SERTAD2 SESTD1 SF1 SFI1 SFPQ SFXN1 SGK1 SGK3 SGMS1 SGMS2 SH2B3 SH2D1A SH2D2A SH3BGRL SH3BGRL3 SH3BP2 SH3KBP1 SH3YL1 SHKBP1 SHTN1 SIGLEC1 SIGLEC14 SIGLEC7 SIRPA SIRPB1 SIRPB2 SIT1 SKAP1 SKAP2 SKP1 SLA SLC11A1 SLC11A2 SLC12A7 SLC15A3 SLC15A4 SLC16A6 SLC24A4 SLC25A24 SLC25A37 SLC25A6 SLC27A1 SLC27A3 SLC2A6 SLC31A1 SLC31A2 SLC36A4 SLC38A1 SLC38A10 SLC39A10 SLC43A2 SLC43A3 SLC44A1 SLC44A2 SLC66A2 SLC71A2 SLC7A7 SLC8A1 SLCO3A1 SLFN5 SMAD7 SMARCD3 SMCHD1 SMCO4 SMDT1 SMIM14 SMS SNAI1 SND1 SNN SNRPB SNRPD2 SNRPG SNRPN SNTB1 SNU13 SNX10 SNX18 SNX2 SNX27 SNX29 SNX30 SOAT1 SOCS1 SOCS3 SOD1 SOD2 SORL1 SORT1 SOX4 SP110 SP140 SP140L SPAG9 SPCS1 SPCS2 SPECC1 SPG21 SPHK1 SPI1 SPOCK2 SPON2 SPTAN1 SPTBN1 SPTLC2 SPTSSA SQLE SQOR SQSTM1 SRC SRGAP2 SRGN SRP14 SRPK1 SRPK2 SRSF5 SRSF7 SS18L2 SSH2 SSR1 SSR2 ST3GAL6 ST6GAL1 STAB1 STAC3 STAT2 STAT3 STAT4 STAT5A STAT5B STAT6 STEAP4 STING1 STK17A STK4 STMN1 STMN3 STMP1 STX10 STX11 STX3 SUB1 SULF2 SULT1A1 SUMO1 SUMO3 SUN2 SUPT3H SVIL SVIP SYMPK SYNCRIP SYNE1 SYNE2 SYNGR2 SYNRG SYTL1 SYTL3 TAB2 TACC1 TAF1D TAF7 TALDO1 TANK TAOK1 TAP1 TARS3 TASOR TAX1BP1 TBC1D10C TBC1D9 TBCC TBL1X TBXAS1 TC2N TCF7 TCIRG1 TCP11L2 TDP2 TECR TENT5C TERF2IP TESPA1 TET2 TET3 TFDP2 TFEC TGFBI TGFBR2 TGFBR3 TGOLN2 THAP5 THEM4 THEMIS THEMIS2 THOC3 TIAM1 TICAM1 TIMM8B TIMP1 TIMP2 TIPARP TJP2 TK2 TKT TLE5 TLN1 TLR1 TLR2 TLR4 TLR5 TLR7 TLR8 TM9SF2 TM9SF3 TMA7 TMBIM6 TMC6 TMC8 TMEM106A TMEM107 TMEM123 TMEM127 TMEM140 TMEM154 TMEM156 TMEM165 TMEM167A TMEM170B TMEM176A TMEM176B TMEM205 TMEM219 TMEM238 TMEM243 TMEM263 TMEM33 TMEM35B TMEM88 TMEM91 TMSB10 TMT1A TNF TNFAIP2 TNFAIP3 TNFAIP6 TNFAIP8 TNFRSF10B TNFRSF1B TNFRSF25 TNFRSF4 TNFSF13 TNFSF13B TNIK TNIP1 TNNT1 TNRC6C TNS3 TOB1 TOM1 TOMM5 TOMM7 TP53BP2 TPCN1 TPD52 TPI1 TPM3 TPM4 TPP1 TPRA1 TRABD2A TRADD TRAF1 TRAF3IP3 TRANK1 TRAPPC10 TRAPPC4 TRAPPC5 TRAT1 TREM1 TRIM22 TRIM44 TRIM8 TRIO TRIOBP TRIQK TRMT1 TRMT10C TRMT112 TRPS1 TSC22D2 TSC22D3 TSPAN4 TSPO TSPYL1 TSPYL2 TSTD1 TTC14 TTC7A TTL TTYH3 TUBA1A TUBA1B TUBA4A TUG1 TUT4 TWF2 TXK TXNDC5 TXNIP TXNRD2 TYMP TYROBP TZMP1 UBA1 UBALD2 UBB UBC UBE2B UBE2D1 UBE2D2 UBE2E1 UBE2E2 UBE2J1 UBE2R2 UBE2S UBE2W UBE2Z UBN1 UBXN11 UFC1 UNC93B1 UPF2 UPP1 UQCR11 UQCRC1 URI1 USP10 USP12 USP3 USP7 UXT VAMP2 VAMP3 VAMP8 VASP VCAN VEGFA VHL VIM VMA21 VMP1 VPS13C VPS37B VSIR VSTM1 WARS1 WASHC2A WASHC2C WASHC4 WDFY2 WDR83OS WHAMM WIPF1 WNK1 WTAP XBP1 XPO6 XRCC6 XRN1 XRN2 YBX3 YPEL5 YTHDF3 YWHAB YWHAE YWHAG ZAP70 ZBED11 ZBP1 ZBTB10 ZBTB20 ZBTB25 ZBTB43 ZBTB7A ZC3H12A ZC3H12C ZC3H8 ZC3HAV1 ZCCHC2 ZDHHC1 ZDHHC18 ZDHHC20 ZDHHC7 ZEB2 ZFAND5 ZFHX3 ZFP36 ZFP36L1 ZFP36L2 ZFP91 ZMIZ1 ZNF101 ZNF106 ZNF207 ZNF267 ZNF276 ZNF281 ZNF331 ZNF385A ZNF467 ZNF493 ZNF506 ZNF697 ZNF791 ZNF830 ZNF831 ZNFX1 ZRANB2 ZSWIM6 ZYX
Column: pnas.2221007120.sd02.xlsx-Cassical_monocytes-gene
Caption: Dataset S02 (XLSX)  Click here for additional data file

Genes (1449): AAK1 ABCC3 ABHD17A ABI3 ABLIM1 ABRACL ABTB1 ACAA1 ACAP1 ACOT9 ACSL1 ACTB ACTN1 ACTR2 ACTR3 ADA ADA2 ADAM17 ADAM8 ADAMTSL4 ADAP1 ADAP2 ADCY7 ADGRE1 ADGRE2 ADISSP ADPGK AGPAT3 AIF1 AK2 AKAP13 AKIRIN2 ALDH3B1 ALOX5AP ALPK1 AMPD2 ANAPC16 ANKRD28 ANKRD36C ANKRD49 ANXA1 ANXA2 ANXA2R ANXA4 ANXA5 ANXA6 AOAH AP1S2 AP2A1 AP2S1 AP3M2 AP5B1 APC APH1B APLP2 APMAP APOBEC3A APOBEC3C APOBR APRT AQP3 ARAP1 ARAP2 AREG ARGLU1 ARHGAP1 ARHGAP15 ARHGAP17 ARHGAP21 ARHGAP27 ARHGAP30 ARHGAP4 ARHGDIA ARID3A ARID5B ARL4C ARL5B ARL6IP4 ARPC1A ARPC1B ARPC2 ARPC3 ARPC4 ARPC5 ARPC5L ARRB1 ARRB2 ARRDC1 ARRDC3 ASAH1 ASGR1 ASPH ATF3 ATF5 ATG2A ATG3 ATOX1 ATP11A ATP1A1 ATP1B3 ATP2A3 ATP5F1B ATP5F1E ATP5MF ATP5PD ATP6V0C ATP6V1F ATP8A1 AZIN1 B2M BACH1 BASP1 BATF3 BAX BAZ2B BCAS2 BCL11B BCL2 BCL2A1 BCL9L BEX2 BID BIN1 BIRC3 BLOC1S1 BLVRA BLVRB BRI3 BST2 BTF3 BTG1 BTG3 BTK C11orf21 C12orf57 C12orf75 C16orf54 C19orf38 C1QA C1QBP C1orf162 C1orf21 C3AR1 C5AR1 C9orf72 CA2 CA5B CALHM2 CALHM6 CALM1 CALM2 CALM3 CALML4 CAMK1 CAMK4 CAMKK2 CAP1 CAPN2 CAPNS1 CAPZA1 CAPZA2 CAPZB CARD16 CARD9 CASP1 CASP4 CASP5 CASP8 CAST CAT CBR1 CCDC88A CCDC88C CCL3 CCL3L1 CCL4 CCL4L2 CCL5 CCND2 CCND3 CCR7 CCRL2 CCSER2 CD2 CD226 CD247 CD27 CD28 CD300E CD300LF CD302 CD320 CD33 CD3D CD3E CD3G CD4 CD48 CD55 CD59 CD6 CD68 CD69 CD7 CD74 CD79B CD81 CD82 CD83 CD86 CD8A CD8B CD96 CD99 CDC14A CDC42 CDC42EP2 CDC42SE2 CDH23 CDK2AP1 CDKN1A CDKN1C CEBPA CEBPB CERT1 CFAP97 CFD CFL1 CFP CHCHD10 CHD2 CHD7 CHD9 CHML CHMP1B CHMP4B CHST15 CHST2 CHST7 CIMAP1B CIRSR CKB CLCF1 CLCN7 CLDND1 CLEC12A CLEC2D CLEC7A CLIP4 CLTA CMTM6 CNDP2 CNIH4 CNPY3 CNTLN CNTRL COLGALT1 COMMD6 COMMD9 CORO1A CORO1C COTL1 COX17 COX5B COX6B1 COX7B COX8A COXFA4L3 CPPED1 CPQ CPVL CREM CSF1R CSF2RB CSGALNACT2 CSK CSNK2B CSRNP1 CST3 CST7 CSTA CSTB CTBP2 CTNNA1 CTNNB1 CTNND1 CTSB CTSC CTSD CTSH CTSL CTSS CTSW CTSZ CUEDC1 CUTA CUX1 CX3CR1 CXCL10 CXCL16 CXCL2 CXCL3 CXCL8 CXCR2 CXCR4 CYB5R3 CYBA CYBB CYBRD1 CYRIA DAD1 DAPK1 DBNL DCAF7 DDX21 DDX24 DDX60L DENND10 DENND2D DENND4B DENND5A DGKA DIAPH1 DIAPH2 DICER1 DMXL2 DNAAF1 DNAJA1 DNAJB4 DNAJB9 DNASE1L1 DNTTIP2 DOCK2 DOK2 DPYSL2 DRAM1 DRAP1 DST DUSP1 DUSP2 DUSP6 DYNC1I2 EEA1 EEF1A1 EEF1B2 EEF1G EEIG1 EFHD2 EGR1 EGR2 EHBP1L1 EIF2AK2 EIF3A EIF3F EIF4A1 EIF4A3 EIF4E2 EIF4EBP1 EIF4G2 ELF4 ELOB EMB EMILIN2 EMP3 ENY2 EPB41 EPB41L3 EPN1 EPS8 EPSTI1 ERAP2 EREG ERICH1 ESRRA ETNK1 ETS1 ETS2 EVI5 EWSR1 F5 FAM107B FAM110A FAM117B FAM120A FAM177A1 FAM32A FAM89B FAU FBP1 FBXL5 FBXO32 FCER1G FCGR3A FCGRT FCMR FCN1 FEM1C FGD2 FGD4 FGD6 FGFBP2 FGFRL1 FGL2 FGR FKBP11 FKBP15 FKBP1A FLII FLNA FLT3LG FMNL2 FNDC3B FNIP2 FOS FOSL2 FPR1 FRY FTH1 FTL FUS G0S2 GABARAP GABARAPL2 GABBR1 GADD45A GADD45B GAK GAPT GATA3 GBP1 GBP2 GBP4 GBP5 GCA GCC2 GCH1 GDI2 GIMAP5 GIMAP7 GIMAP8 GMIP GMPR GNAI2 GNB1 GNB2 GNB4 GNG10 GNG5 GNLY GNS GOLGB1 GPBAR1 GPR132 GPR137B GPR35 GRAP2 GRB2 GRINA GRK2 GRK3 GRN GSTO1 GSTP1 GTF3A GYPC GZMA GZMB GZMH GZMM H1-2 H1-3 H1-4 H2AC6 H4C3 HCAR2 HCK HCST HDLBP HEG1 HERC5 HES1 HES4 HGF HIGD2A HINT1 HIVEP1 HK1 HK3 HLA-C HLA-DMA HLA-DPA1 HLA-DPB1 HLA-DQA1 HLA-DQB1 HLA-DRA HLA-DRB1 HLA-DRB5 HM13 HMGB1 HMGB2 HMGN1 HMGN2 HMOX1 HNMT HNRNPA1 HNRNPA2B1 HNRNPU HOOK3 HOPX HRH2 HSBP1 HSP90AA1 HSPA1A HSPA1B HSPA5 HSPD1 HSPH1 HYCC1 HYCC2 ICAM1 ICAM2 ICAM3 ICAM4 ICOS IDS IER2 IER3 IER5 IFI16 IFI27 IFI30 IFI35 IFI6 IFIT1 IFIT3 IFIT5 IFITM3 IFNGR2 IGSF6 IKZF3 IL10RA IL10RB IL15 IL18 IL1A IL1B IL1RN IL2RG IL32 IL3RA IL6 IL7R IMPDH1 INPP4B INSIG1 INSR IPCEF1 IQSEC1 IRAK3 IRF2BP2 IRF5 IRF8 IRGQ ISCA1 ISCU ISG15 ISG20 ITGA4 ITGAL ITGB1 ITGB2 ITGB7 ITK ITM2A ITPRID2 ITSN2 IVD IVNS1ABP JAK2 JDP2 JUN JUNB JUP KCNJ2 KCTD12 KDM1B KDM6B KIAA0040 KIAA0513 KIAA0930 KIF2A KLF10 KLF11 KLF2 KLF4 KLF6 KLHL15 KLRB1 KLRD1 KLRG1 KLRK1 KMO KRR1 KRT10 KSR1 KYNU LACC1 LACTB LAIR1 LAMTOR2 LAP3 LAPTM4A LAPTM5 LARP1 LARP7 LAT LBH LCK LCP1 LCP2 LDHB LDLR LEF1 LEPROTL1 LFNG LGALS1 LGALS2 LGALS3 LGALS9 LILRA1 LILRA2 LILRA5 LILRA6 LILRB1 LILRB2 LILRB4 LIMD1 LIME1 LIMS1 LIPA LIPN LITAF LMAN1 LMO2 LNPEP LPAR6 LPCAT1 LPIN2 LRP1 LRRC25 LRRFIP1 LRRK2 LSM6 LSP1 LST1 LTA4H LTB LY6E LY86 LY9 LYL1 LYN LYPD2 LYST M6PR MACF1 MACROH2A1 MAF MAFB MAL MAN2B1 MAP2K3 MAP3K1 MAP3K11 MAP3K3 MAP3K8 MAP4 MAPKAPK3 MARCKS MARCKSL1 MARCO MASTL MATK MBD2 MBOAT1 MBP MCOLN1 MCTP1 MCTP2 MDM2 ME2 MED10 MED29 MEF2A MEF2C MEFV METRNL METTL9 MFSD1 MFSD12 MGAT1 MGAT4A MGLL MID1IP1 MIDN MIF MIS18BP1 MLLT6 MMP24OS MNDA MOB1A MPC1 MPC2 MPDU1 MPEG1 MRPL18 MRPS24 MS4A14 MS4A4A MS4A6A MS4A7 MSN MSR1 MSRB1 MT-CO1 MT-CO2 MT-CYB MT-ND1 MT-ND2 MT2A MTERF4 MTF1 MTFP1 MTHFD2 MTMR11 MTPN MTSS1 MXD1 MYADM MYBL1 MYD88 MYL12A MYL6 MYO15B MYO1G MYO9B MYOF MZT2A MZT2B N4BP2L2 NAAA NACC2 NAGA NAGK NAMPT NAP1L1 NAP1L4 NAPRT NBEAL2 NBN NBPF10 NBPF14 NBPF19 NCK2 NCKAP1L NCOA4 NCOR2 NDUFA13 NDUFS6 NDUFS7 NDUFV3 NEU1 NEURL1 NFAM1 NFATC1 NFE2L2 NFKB2 NFKBIA NFKBID NFKBIE NFKBIZ NIBAN1 NICOL1 NINJ1 NKTR NLRP1 NLRP3 NMI NMRK1 NOP10 NOP53 NOSIP NOTCH2 NPC2 NPM1 NPTN NR4A1 NR4A2 NR4A3 NRIP1 NSD3 NSMAF NSMCE3 NSMF NUCB1 NUCB2 NUDT16 NXF1 OAS1 OAS2 OASL OAZ1 OAZ2 OCIAD2 ODF2L OFD1 OGDH OLR1 OPTN ORMDL1 OSCAR OST4 OSTC OTUD1 OXNAD1 OXR1 OXSR1 P2RX1 P2RX4 P2RX7 P2RY10 P2RY8 PABPC4 PAG1 PAK1 PARP8 PARVG PAXX PBXIP1 PCBP1 PCED1B PCGF5 PCNX1 PDCD4 PDCD6IP PDE3B PDE4D PDE7A PDK4 PDLIM5 PDLIM7 PEA15 PEBP1 PECAM1 PFKFB3 PFKL PFN1 PGAM1 PGK1 PGLS PHACTR1 PHF1 PHF19 PHPT1 PHTF2 PIEZO1 PIK3AP1 PIK3CG PIK3IP1 PIK3R1 PILRA PIM1 PIM3 PITPNM1 PKN1 PLAC8 PLAGL2 PLAUR PLCB2 PLD4 PLEC PLEK PLEKHA1 PLEKHA2 PLEKHO1 PLEKHO2 PLK2 PLK3 PLP2 PLXNB2 PLXNC1 PMAIP1 PNISR PNPLA6 PNRC1 PNRC2 POLD4 POLK POLR1F POMP POU2F2 PPA1 PPARGC1B PPIB PPM1F PPM1K PPM1L PPP1CA PPP1R10 PPP1R15A PPP1R2 PPP1R9B PPP2R5C PPT1 PRAM1 PRCP PRDM1 PRDX1 PRDX2 PRELID1 PREX1 PRF1 PRKACA PRKACB PRKCA PRKCB PRKCD PRKCH PRMT2 PRMT2IP PRMT9 PROK2 PRR14L PSAP PSEN1 PSIP1 PSMA4 PSMB10 PSMB3 PSMB9 PSME2 PSTPIP2 PTAFR PTBP3 PTEN PTGES3 PTGIR PTGS2 PTP4A2 PTP4A3 PTPN18 PTPN22 PTPN4 PTPN6 PTPN7 PTPRJ PTTG1IP PTX3 PXN PYCARD PYHIN1 QKI QPCT RAB10 RAB12 RAB31 RAB32 RAB8A RABAC1 RABGAP1L RAC1 RACK1 RAP1B RAP1GAP2 RAP2B RAP2C RAPGEF1 RAPGEF6 RARA RASA2 RASGEF1B RASGRP1 RASSF4 RASSF5 RBBP8 RBM38 RBX1 RCAN3 REEP5 REL RELT RESF1 RGCC RGS1 RGS12 RGS18 RGS19 RGS2 RHOA RHOB RHOC RHOG RHOH RHOQ RIC3 RIGI RILPL2 RIN2 RIN3 RIOK3 RIPK2 RIPOR2 RNASEK RNASET2 RNF122 RNF125 RNF130 RNF141 RNF144B RNF19B RNH1 RNPEP ROGDI RORA RP2 RPL10 RPL10A RPL11 RPL12 RPL13 RPL14 RPL15 RPL17 RPL18 RPL18A RPL19 RPL21 RPL22 RPL23A RPL24 RPL26 RPL27 RPL27A RPL29 RPL3 RPL30 RPL31 RPL32 RPL34 RPL35 RPL35A RPL36 RPL36A RPL36AL RPL37 RPL37A RPL38 RPL39 RPL4 RPL41 RPL5 RPL6 RPL7A RPL8 RPL9 RPLP0 RPLP1 RPLP2 RPN1 RPS10 RPS12 RPS13 RPS14 RPS15 RPS15A RPS16 RPS18 RPS2 RPS21 RPS23 RPS25 RPS26 RPS27 RPS27A RPS27L RPS28 RPS29 RPS3 RPS3A RPS4X RPS5 RPS6 RPS7 RPS8 RPSA RRAS RRBP1 RREB1 RSAD2 RSBN1 RTCB RTN4 RUFY3 RXRA RYBP S100A10 S100A11 S100A12 S100A4 S100A6 S100A8 S100A9 S100Z S1PR1 SAMD3 SAMD4A SAMHD1 SAMSN1 SARAF SASH1 SAT1 SATB1 SBDS SC5D SCARB2 SCIMP SCML4 SCO2 SCPEP1 SEC11A SEC14L1 SEC62 SECTM1 SELENOM SELL SELPLG SEM1 SEMA4A SEPTIN1 SEPTIN6 SEPTIN7 SEPTIN9 SERF2 SERP1 SERPINA1 SERPINB6 SERPINB9 SESTD1 SF1 SFMBT2 SFT2D2 SGK1 SH2B3 SH2D1A SH2D2A SH2D3C SH3BGRL SH3BGRL3 SH3BP1 SH3BP2 SH3BP5 SH3TC1 SH3YL1 SIDT2 SIGLEC1 SIGLEC10 SIT1 SKAP1 SKAP2 SLAMF7 SLC11A1 SLC12A7 SLC15A3 SLC20A1 SLC24A4 SLC25A24 SLC25A37 SLC25A6 SLC27A3 SLC2A3 SLC2A4RG SLC2A6 SLC31A1 SLC31A2 SLC38A1 SLC43A2 SLC43A3 SLC66A2 SLC66A3 SLC7A7 SLC8A1 SLIRP SMAD7 SMARCA4 SMCO4 SNAP23 SNAP29 SNAPC3 SNN SNRPD2 SNRPF SNRPN SNX10 SNX18 SNX2 SNX5 SOCS1 SOCS3 SOD2 SORL1 SORT1 SOX4 SP100 SPEN SPG11 SPI1 SPN SPNS1 SPOCK2 SPON2 SPRED1 SPTAN1 SPTBN1 SPTLC2 SQSTM1 SRC SRGAP2 SRSF5 SRSF7 SSR2 SSR4 ST3GAL5 STARD4 STAT2 STAT4 STAT6 STEAP4 STIMATE STK10 STK17A STK4 STMN1 STMP1 STX11 STXBP2 SULF2 SULT1A1 SUPT3H SUPT4H1 SVIP SWAP70 SYK SYNE1 SYNE2 SYNE3 SYNGR2 SYTL3 TACC1 TAF10 TAGLN TAGLN2 TAMALIN TANK TAOK1 TAOK3 TAP1 TBC1D8 TBCC TBXAS1 TC2N TCF7 TCF7L2 TCIRG1 TCN2 TCP11L2 TECR TENT5A TENT5C TERF2IP TES TESC TESPA1 TET3 TGFBI TGOLN2 THAP2 THEM4 THEMIS THEMIS2 TIAM1 TICAM1 TIMM8B TIMP1 TIMP2 TJP2 TKT TLE5 TLN1 TLR2 TMA7 TMBIM4 TMEM127 TMEM131 TMEM131L TMEM154 TMEM156 TMEM165 TMEM176A TMEM176B TMEM179B TMEM238 TMEM243 TMEM263 TMEM33 TMEM71 TMEM88 TMOD3 TMPO TMSB10 TMSB4X TMT1A TMX4 TNF TNFAIP2 TNFAIP3 TNFRSF1B TNFRSF8 TNFSF10 TNFSF13 TNFSF13B TNFSF14 TNIK TNRC6C TOB1 TOLLIP TOMM20 TOMM7 TOPORS TPD52 TPI1 TPM3 TPMT TPP1 TPPP3 TPT1 TRA2B TRABD2A TRAK1 TRANK1 TRAPPC5 TRAT1 TREM1 TRIB1 TRIM14 TRIM44 TRIM8 TRMT1 TRMT10C TRMT112 TSC22D2 TSC22D3 TSPAN14 TSPO TSTD1 TTYH2 TTYH3 TUBA1B TUBA4A TUT4 TXK TXN TYMP TYROBP TZMP1 UBA1 UBE2D2 UBE2E2 UBE2J1 UBE2L6 UBE2R2 UBE2Z UBN1 UBR2 UBXN11 UCHL3 UCP2 UFC1 UHMK1 ULK2 UNC119 UNC93B1 UPK3A UPP1 UQCRC1 USP12 UTRN UXT VAMP2 VAMP3 VAMP5 VAMP8 VASP VCAN VCL VDR VNN2 VPS13C VPS29 VPS35 VPS53 VSIR WAC WARS1 WASF2 WASHC4 WDFY1 WDR11 WDR83OS WSB1 XAF1 XIAP YBX1 YBX3 YPEL2 YPEL3 YPEL5 YWHAE ZAP70 ZBTB10 ZBTB7A ZDHHC1 ZDHHC20 ZDHHC7 ZEB2 ZFAND5 ZFHX3 ZFP36 ZFR ZMIZ1 ZNF106 ZNF276 ZNF331 ZNF385A ZNF428 ZNF703 ZNF706 ZNF710 ZSWIM6 ZYX
Column: pnas.2221007120.sd02.xlsx-intermediate_monocytes-Unnamed_0
Caption: Dataset S02 (XLSX)  Click here for additional data file

Paper: PMC10293805 (part 6 of 24)
